Paper: PMC6386914
Gene lists read by software from the paper's tables and supplementary files (Rummagene). Names were converted to human gene symbols, whatever the organism studied; row order is not kept.

Column: sensors-19-00649.nxml--ID
Caption: used to initialize the parameters in the next frame exploiting their proximity in time. **Table 2**  Rescaling and cropping parameters linking image and video Sensor Pattern Noises (SPNs) for the considered devices, in absence of in-camera digital stabilizationC1C2C3C4C5C6C7C8C9C17
Genes (7): C2 C3 C9 C6 C7 C5 C4A
